Paper: PMC7814877
Gene lists read by software from the paper's tables and supplementary files (Rummagene). Names were converted to human gene symbols, whatever the organism studied; row order is not kept.

Column: Table_1.xlsx-Supplemental_Table1-Item
Caption: genes significantly associated with the DFS of patients (the 73 genes are listed in **Supplemental Table 1**)  Click here for additional data file
Genes (71): ABCF1, BCL2, BRCA2, BTLA, C1QB, CA4, CCL18, CCL2, CCL21, CCL3, CCL5, CCR6, CD27, CD52, CD63, CD70, CD74, CD79B, CD8B, CDKN3, CIITA, CSF1R, CTSS, CX3CL1, CXCL1, EBI3, EOMES, FCER1G, FCGR1A, FCRLA, GNLY, GZMA, HAVCR2, HGF, HLA-A, HLA-DMA, HLA-DRA, IDO2, IGSF6, IL12B, IL18, IL23A, IL4, IL6, ITGA1, ITK, KLRB1, M6PR, MMP2, MMP9, MPO, MTOR, MYC, NCR3, NOTCH3, NTN3, POLR2A, PRDM1, PTPN11, PTPRC, SDHA, SNAI2, STAT5A, TAGAP, TCF7, TLR7, TLR8, TNFRSF18, TNFSF10, TP63, VCAM1
